Gene lists read by software from the paper's tables and supplementary files (Rummagene). Names were converted to human gene symbols, whatever the organism studied; row order is not kept.

Genes (12): ACTB AP3D1 B2M CDC40 CSNK2A2 FBXW2 GAPDH HPRT1 HTATSF1 PAK1IP1 RPL13A SDHA
Column: pone.0211384.s013.docx-0-All_6_week_data_healthy; pone.0211384.s013.docx-0-All_6_week_data_healthy_1; pone.0211384.s013.docx-0-All_10_week_data_healthy; pone.0211384.s013.docx-0-All_10_week_data_healthy_1; pone.0211384.s013.docx-0-All_24_week_data_healthy; and 28 more
Caption: stable genes in our dataset. Under grouped analysis (Table 5 and S3, S4 and **S5**)  Age and disease-specific Normfinder rankings (grouped).Normfinder results for age-specific subsets separated by healthy/dystrophic and then grouped by different criteria (as indicated: top row; datasets, second row; criterion), ranked from highest scoring (lowest stability value) to lowest scoring. Grouped analysis also suggests the best pair of genes for normalization (third row), (not necessarily the highest scoring individually). Bold: stability <0.25; italics: stability > 0.4(DOCX)  Click here for additional data file

Paper: PMC6353192
